Gene lists read by software from the paper's tables and supplementary files (Rummagene). Names were converted to human gene symbols, whatever the organism studied; row order is not kept.

Genes (470): TTK, GTF3A, MCAT, PSMD11, RPP25L, SMC3, SAMM50, PPA1, MRPL3, MRPL18, XPO1, MRPL23, PYROXD1, NOL12, MRE11, TOMM20, MCM4, TFRC, AURKA, TIMM50, RUVBL1, CUL1, MRPL15, INTS2, MRPL57, ZWILCH, NOP2, HAUS5, DHRS7B, SRRT, HAUS1, PPP2R2A, WDR43, DDX1, GTPBP3, PSTK, UQCRC2, CINP, LIN9, COPZ1, ISCA1, PWP1, GTF3C4, TFDP1, NAA15, NSA2, TTC1, SLC7A6OS, HAUS8, FARSB, SKIC8, TACC3, POLR2I, TUBA1A, HUS1, ATP6V1A, MRM2, MRPS16, SLC39A7, TIPIN, REV3L, KIF18B, SCO2, USO1, PRPF8, MDH2, TIMM13, NUCLEOLIN, MAD1L1, MRPS31, PRPF4, DDX52, NAT10, ANAPC4, LRPPRC, PPRC1, CHMP3, MAT2A, SNAPC4, NMD3, LARS1, HEATR3, PGK1, SAP30BP, HNRNPC, AASDHPPT, PREB, MPHOSPH10, SEC13, CDC27, EEF1E1, ATP6V1H, TXN, DPAGT1, DOLK, COG4, FAM32A, AK2, PGGT1B, CENPN, RARS1, TBCD, DSN1, CENPE, RBM28, FEN1, LSG1, TXNRD1, HSD17B10, CYC1, ATP1A1, NPLOC4, DDX6, EIF2AK3, CENPL, ZPR1, DNA2, SSBP1, TRAPPC11, EEF2, MTO1, RPAP3, NOP58, SRP72, MOB4, EFL1, MASTL, WDR7, STOML2, INTS1, TRMU, RHEB, PRIM2, DARS2, MRPS18A, TSR1, GRPEL1, E4F1, HAUS3, HEATR1, STX5, WDR77, POP7, DIAPH3, EXO1, KPNA2, MOCS3, PGAM1, POLR2J, NUP133, HAPSTR1, TIMM23, TWNK, GBF1, TNPO3, XRN2, COG7, ATR, POLD2, SKP1, ENY2, DCLRE1B, KIF4A, AHCTF1, KNTC1, PSMC3, METTL1, TRMT6, PMPCB, ITGAV, HNRNPAB, HNRNPU, HSPA14, ATP5F1A, WARS2, SPC24, INTS8, MRPL46, DNAJC2, MRPL21, NUP62, BCS1L, NDUFAF3, FNTA, UBE2M, OGT, SNRNP25, SF3A3, TMX2, CSNK1A1, CARS1, NDUFS5, POLR2H, DDX5, MRPL20, PPP2CA, PAK1IP1, MRPL16, ACTR2, RAD1, TPI1, CIAPIN1, COPB1, OGDH, CTU2, UBA3, COG2, PKN2, POLR1G, POLR3F, GFM1, VRK1, GADD45GIP1, SSB, PCYT1A, PCID2, AURKB, SNRNP70, PPP1R10, INTS9, SYF2, PFDN5, MTG1, TRMT5, RFC4, CHMP6, KLF16, DDOST, MRPL10, BUB1B, CDC45, PDSS1, MBTPS2, SMC2, CTCF, SCAP, IGBP1, NAE1, HTATSF1, ATP6V0D1, DDX49, CENPO, DNAJA3, CPSF4, PPIL1, DTL, RAPGEF1, MCM6, MRPL4, COQ8B, NUP93, EIF3E, ARHGAP11A, FH, PHAX, LARS2, RPL28, GPS1, INTS6, EIF3H, MED14, CFL1, SEH1L, RCL1, MRPS6, MRPL2, MED20, CDC16, PDSS2, URB1, ORC3, POMP, NCAPG2, OPA1, PTCD3, ORC5, WDR36, TRIT1, FNTB, MRPL44, RAD17, TRPT1, AFF4, COPS5, TBCB, MIPEP, ZMAT2, METAP2, POP4, SMC5, OIP5, GINS1, EXOSC3, THAP11, PPP1R15B, GNL3L, DDX19A, MRTO4, ADAT2, METTL16, CUL2, DHX33, PSMC5, TSEN34, COPS4, LPIN1, NDC80, RBBP5, DNAJC11, MYBBP1A, HAUS6, WDR74, SLC2A1, CHMP2A, TRRAP, HYOU1, MCM3, NDUFA9, MRPS10, EIF4ENIF1, LDHA, PPP1R8, MRGBP, CTR9, MRPL41, RRP1, PRPF19, SPRTN, COPS6, TNPO1, POLE2, GTSE1, NUF2, MRPL54, SRBD1, CDK7, HDAC3, SNAPC3, KRT86, EXOSC8, TAF1B, COG3, PRDM10, HSD17B12, IMP4, TIMM44, NELFA, CNOT3, CENPA, RAD50, NUBPL, NUP155, BRIX1, CENPI, NCAPD2, AFG3L2, TERF1, MRPL53, CBX3, TAF2, UTP15, CLASP1, TTC27, TFAM, CENPP, SMARCA5, CEPT1, IPO13, HEMK2, SAE1, MED26, LONP1, NDUFA13, SKP2, ATP5F1C, PSMD2, TRAIP, BOP1, EIF3G, HSPA5, GNL2, NOL6, RFC3, PTPN11, SRPRB, DDX51, COX11, GTF2H3, NSUN5, INTS5, MCMBP, ZCCHC9, GEMIN4, MRPS26, CSTF1, MRPL52, INCENP, CNOT10, SDAD1, GTF3C3, ECT2, SERBP1, PMPCA, RRP15, KRAS, TRA2B, DDX28, OXSM, ARCN1, PKD2, PSME3, NRF1, CENPW, NOC3L, GAR1, MRPS7, VMP1, IPO7, TMEM258, SNAPC5, COPS2, BRAT1, RACK1, MTBP, PRDM4, ADSL, HMGCS1, PSMC1, SUPT6H, SCFD1, UTP3, WDR59, DDX21, KDM8, NDUFC2, GEMIN2, RSL1D1, CDC73, TRIB3, UHRF1, EIF2B1, NSMCE2, TMEM126B, DHX15, ATP6V1C1, NDUFAB1, AIFM1, URB2, POLR3D, TPT1, FBXO5, SLC30A9, LETM1, DBR1, CCNA2, DOLPP1, EIF3A, DDA1, ACTR10, POLR3K, CENPM, NUP58, RPP40, EFR3A, GFM2, RRS1, PNPT1, DPH2, LTV1, SNRPD1
Column: 12967_2026_8365_MOESM1_ESM.xlsx-Table_S1-GeneName

Paper: PMC13584501
